Paper: PMC13221295
Source: Rummagene, which extracts columns of genes from supplementary tables. Genes are given as human symbols even where the study used another organism, and not in the table's order.

Column: 43018_2026_1156_MOESM4_ESM.xlsx-Extended_Data_Fig_2-Unnamed_10
Genes (17): ALDH3A2, BLVRB, EPHX1, ERBB3, FXYD3, MICALL2, NQO1, OSGIN1, PERP, PEX11A, PIR, PLXNB3, SHTN1, SLC3A2, SLC7A11, ST6GALNAC2, TMEM87A

Column: 43018_2026_1156_MOESM4_ESM.xlsx-Extended_Data_Fig_2-Unnamed_11
Genes (21): ABHD17C, AIFM2, ALDH3A1, AVPI1, CYP4F11, ERBB3, FXYD3, GCLC, GPX2, GSR, NQO1, OSGIN1, PIR, S100P, SHTN1, SLC3A2, SLC7A11, SOX13, SRXN1, TMEM87A, WDR72

Column: 43018_2026_1156_MOESM4_ESM.xlsx-Extended_Data_Fig_2-Unnamed_12
Genes (51): ABHD17C, AIFM2, AKR1C2, ALDH3A1, ALDH3A2, AVPI1, CDH1, CYP4F11, DNAJA4, DSG2, ELMO3, ERBB3, ESRP1, ESRP2, F11R, FGFBP1, FXYD3, GCLC, GPX2, IRF6, KLF5, KRT6A, KRTCAP3, MISP, NHSL3, NQO1, OSGIN1, PAK6, PERP, PIR, PLEKHH1, PPL, RAB25, RHOD, S100A14, S100P, SACK1H, SAT1, SERINC5, SERPINB5, SFN, SHTN1, SLC3A2, SLC44A1, SLC7A11, SOX13, SPINT1, SRXN1, SSH3, TMEM87A, WDR72

Column: 43018_2026_1156_MOESM4_ESM.xlsx-Extended_Data_Fig_2-Unnamed_13
Genes (39): ABHD17C, AIFM2, ALDH3A1, ALDH3A2, AVPI1, CHCHD10, CYP4F11, CYP4F2, DNAJA4, ERBB3, ESRP1, FXYD3, GCLC, GPX2, GSR, IDH3A, KRTCAP3, LRP8, MGST2, MISP, MTUS1, NQO1, OSGIN1, PERP, PIR, PLEKHH1, S100P, SACK1H, SELENOI, SERINC5, SERPINB5, SHTN1, SLC3A2, SLC7A11, SLC7A5, SOX13, SRXN1, TMEM87A, WDR72
